Paper: PMC3457991
Gene lists read by software from the paper's tables and supplementary files (Rummagene). Names were converted to human gene symbols, whatever the organism studied; row order is not kept.

Column: pone.0046176.s009.xls-KEGG-Name
Caption: with indels in miRNA target sites were selected for further analysis. (Table 1 and **Table S4**)  Indels and SNPs from experimentally supported miRNA targets in KEGG pathway.(XLS)  Click here for additional data file
Genes (86): ABL1, AKT1, AKT2, APPL1, AXIN2, BAX, BCL2, BCL2L1, BIRC5, CCND1, CCNE1, CCNE2, CDH1, CDK6, CDKN1A, CDKN1B, CDKN2A, CEBPA, CHUK, CRKL, CTBP1, CTNNB1, CXCL8, DVL2, E2F1, E2F2, E2F3, EGFR, EP300, ERBB2, ETS1, FGF2, FGF20, FGFR3, FOXO1, FZD5, FZD6, GSK3B, HDAC1, HIF1A, IGF1R, IKBKB, IL6, ITGA2, JAK1, JUN, KIT, KRAS, MAPK1, MAPK9, MAX, MDM2, MET, MITF, MSH2, MYC, PDGFB, PDGFRB, PIK3R1, PTEN, PTGS2, RAC1, RAD51, RAF1, RARA, RARB, RB1, RELA, RUNX1, SMAD2, SMAD4, SMO, SPI1, STAT3, STK4, TFG, TGFBR1, TGFBR2, TP53, TPM3, TRAF6, VEGFA, VHL, WNT3A, WNT5A, XIAP

Column: pone.0046176.s007.xls-PAR-CLIP-Name
Caption: each indel disrupted or created at least a 6mer match to a miRNA seed (**Table S2**)  Indels in PAR-CLIP data found to disrupt or create sites for miRNA.(XLS)  Click here for additional data file
Genes (110): ABI2, ABL1, AHR, AMD1, AP2B1, ARHGAP12, ASB3, ATP13A3, ATP6V0B, AXIN2, B2M, BACH1, BCL11A, BDP1, BEX4, BMP6, C1orf21, CAPZA1, CBFB, CDH2, CEP85, CITED2, CNNM3, CTSZ, DERL1, DNAJC27, ECT2, EGR2, ELOVL4, ENGASE, F3, FAT1, FBXW7, FGF2, FKBP1B, FUBP3, FZD5, GPT2, GRAMD1A, H2BC21, HBS1L, IFNAR2, INSIG1, ITPR1, KLF9, LBR, MAP7D1, MEF2D, MIDN, MRGBP, MVP, MYO5A, NCEH1, NEFL, NET1, NHLRC3, NIP7, NIPBL, NRP1, NUP50, PAFAH1B1, PALS1, PIP4P1, PLEKHA1, PLSCR4, PLXNA4, PM20D2, POLDIP2, PPP1R9A, RAB22A, RAC1, RASSF3, RBSN, REEP3, REST, RFXANK, RND3, RPS6KB1, SGPP1, SHOC2, SLC1A5, SLC35A4, SLC4A7, SRSF1, STAT3, SUB1, TAB2, TANC1, TMED4, TMEM45A, TNFRSF21, TTC9C, TXNDC5, UBE2R2, UBE2Z, UBN2, UBR1, UNG, WDR26, WDR36, XIAP, XPO7, ZBTB10, ZBTB38, ZBTB39, ZC3H13, ZFP36L2, ZNF148, ZNF557, ZNF850

Column: pone.0046176.s008.xls-validated_target-Name
Caption: We found indels (Table S2 and **S3**)  Indels in the experimentally supported target sites for miRNA.(XLS)  Click here for additional data file
Genes (114): AFF1, ARCN1, ARHGAP29, ATP2A2, BMPR2, BRCA1, C9orf78, CAMK2G, CAMTA1, CARHSP1, CASP6, CBX7, CCDC25, CCNE2, CCNT2, CD44, CDC14B, CDK6, CDKN1A, CEMIP2, CFL2, CHUK, CKAP4, CYP1B1, DAXX, DDIT4, DHX15, EGFR, ELAVL4, ENDOD1, EP300, ERBB2, ERBB4, ERMP1, ESR1, ETV6, F11R, FAR1, FGFRL1, FNDC3B, FOSB, FOXO1, GLTP, GRIN2A, GSK3B, HGS, HMGA2, HOXA5, HPF1, IGF1R, IGFBP3, INPPL1, IRS1, IRS2, JAK1, KIF23, KIF2A, KLF13, KRAS, LDLR, LPL, LRRFIP1, MAFG, MAPK9, MCL1, MEIS2, MMP13, MTA1, MYH9, MYO10, NAA25, NCOA3, NF1, NFIA, NOTCH1, NUFIP2, ONECUT2, PAFAH1B2, PCGF5, PEX7, PRDM1, QSOX2, RAF1, RB1, RBL2, RBMS1, RDH10, SACM1L, SERBP1, SLC1A4, SLC35F6, SLC38A1, SLC44A1, SLC4A7, SLC7A5, SLC7A6, SMAD4, SMAD5, SOX4, SPARC, SRF, STAT3, STK4, TGFBR1, TGIF2, THBS1, TICAM1, TP53INP1, TP63, TPM1, UBE4A, VDR, WFS1, YES1
